Paper: PMC12048643 (part 1 of 15)
Gene lists read by software from the paper's tables and supplementary files (Rummagene). Names were converted to human gene symbols, whatever the organism studied; row order is not kept.

Column: 44318_2025_409_MOESM1_ESM.pdf-4-Gene
Genes (11): FOXA2 GUSB HOXB1 ISL1 JAG1 MESP1 MIXL1 SOX2 TBX1 TBX5 TBXT

Column: 44318_2025_409_MOESM3_ESM.xlsx-HAND1_pos_targets-Gene; 44318_2025_409_MOESM3_ESM.xlsx-HAND1_pos_targets-ID
Genes (356): ABTB2 ACTN1 ACVRL1 ADAM19 ADAMTS9 ADAMTSL2 ADGRA2 ADGRB2 ADGRG6 ADNP2 ADORA1 ADRA2C AFAP1L2 AHNAK ALDH1A3 ANKH ANKS6 AQP3 ARHGAP40 ARHGAP44 ARHGEF10L ARL4C ARMH4 ARRDC3 ASCL2 ASS1 ATF3 ATOH8 ATRNL1 B3GALNT1 BAG3 BAMBI BEX1 BLCAP BMP4 CADM1 CALB2 CAT CCBE1 CD44 CD6 CDH11 CDH22 CDH4 CDHR1 CEMIP2 CES1 CGNL1 CHGA CHST1 CHSY1 CITED2 CLDN11 CLEC1A CLSTN2 CMTM3 CMTM4 CMTM7 COBLL1 COL5A1 COL6A5 COL6A6 CRB2 CREB3L1 CREG1 CTSK CYGB DAAM1 DENND2B DGKB DISP3 DKK3 DOK4 DUSP10 DUSP7 EFHD2 EFNB1 EGLN3 EHD3 ELAPOR2 ELF3 ELN EMP1 EPHB2 EXOC1L F3 FAM13A FAM234B FAM89A FBLN2 FEZ1 FGD5 FGF19 FGF4 FGFR1 FGFR2 FHL2 FIBIN FLRT2 FLT1 FMOD FNIP2 FOS FOSL2 FOXF1 FOXN4 FRMD4B FRMPD2 FST GAD1 GADD45A GADD45G GATA2 GATA3 GBP4 GCK GCNT1 GDF2 GDF3 GFPT2 GLIPR2 GLT1D1 GNG2 GPR20 GPR83 GRAP2 GYPE H2AC25 H2BC26 HAND1 HAS2 HCN4 HECW2 HEY2 HIC1 HK1 HLX HOPX HOXB2 HOXB3 HOXB4 HOXB5 HOXB6 HOXB7 HOXB8 HOXB9 HPDL HRH2 HTRA1 HUNK HVCN1 ICA1 ID2 IGDCC3 IGFBP4 IGSF3 IKZF1 IL6 INSYN1 INSYN2B JAZF1 JCAD JUN KATNB1 KAZN KCNG1 KCNH2 KCNK17 KCNN2 KDR KIAA0930 KIAA1217 KIF26A KIF5C KLF2 KLF5 KLF6 KLHL4 KLRG2 KRT19 KRTCAP3 LAD1 LAMC3 LEF1 LEFTY2 LGALS12 LGR4 LGR5 LHFPL6 LIMA1 LIPG LMNA LMO2 LPGAT1 LRATD1 LRRC32 LUM LYN LYPD6B MAF MESP1 MESP2 MFAP4 MGAT3 MID1 MINAR1 MMP15 MPPED2 MYCN MYL4 MYO5B MYOCD MYOF NAA60 NAV2 NECTIN1 NETO1 NEURL1B NFIA NHSL3 NKAIN3 NMD3 NOD1 NOG NR0B1 NRG1 NRG2 NRN1L NSMCE1 NUAK1 OAF OAS1 OAS3 OPHN1 OSBP2 P2RY6 PALM PALM2AKAP2 PAPSS1 PARVB PCSK2 PDE4D PDZD2 PELI2 PENK PFKP PGF PHLDB2 PID1 PIK3R1 PJA1 PKIA PLEKHA6 PLEKHA7 PPARGC1B PRNP PRR9 PRTG PSTPIP2 PTGS1 PVR PXYLP1 RASA3 RASGRP3 RASSF10 RASSF8 RBFA RBP1 RCSD1 RGS13 RHOB RIMBP2 RND3 RNF175 RNF19B ROR1 RPH3A RUNX1 SALL1 SDC4 SEC14L2 SEMA7A SH2D4B SH3RF2 SHISA6 SHISA9 SHOX2 SLC1A3 SLC1A5 SLC36A2 SLC38A5 SLC47A1 SLC6A1 SLCO2A1 SLIT3 SLPI SMAD3 SMOX SNAI1 SNAI2 SNCAIP SNPH SNTG1 SOCS1 SOX7 SPRY1 SPRY4 SPSB4 SRC ST3GAL1 ST6GALNAC5 ST8SIA2 STC2 STK17B STRA6 SVEP1 TANC1 TBX3 TBXT TCERG1L TEAD1 TFAP2A TLE3 TMEM185A TMEM54 TMEM74B TMEM88 TMOD1 TNC TNFAIP3 TNFRSF1B TNFSF9 TNS4 TOM1L1 TOMM7 TRIM8 TRPV2 TSHZ3 TSPAN32 TTC39B TUBB2B TUBB6 UNC5B UNC5C UQCC4 USP18 VASN VEGFA WIPF1 WLS WNT11 WNT4 ZAP70 ZCCHC24 ZFP36L2 ZNF90

Column: 44318_2025_409_MOESM3_ESM.xlsx-HAND1_neg_targets-Gene
Genes (379): AACS ABCC9 ABHD6 ABLIM3 ACOX3 ADAMTS12 ADAMTS19 ADAMTS5 ADGRG2 ADRA2A ADTRP AGFG2 AGL AKAP19 AMIGO2 AMPH ANGPT1 ANXA1 AP1S2 APBB2 APOL3 ARHGAP24 ARHGEF15 ARMC7 ARRDC1 ASB5 ASB9 ATP1B2 B3GNT2 B3GNT4 B3GNT5 B3GNT7 B4GALT4 BCAT2 BMP7 C3orf80 CA11 CACNA1B CACNA2D3 CADPS2 CALB1 CALCR CAMKK2 CAPN12 CARMIL2 CASK CASP6 CASQ2 CAV1 CAV2 CAVIN3 CCDC81 CCKBR CCN2 CCNG2 CD177 CD36 CD48 CDH18 CDH8 CDRT4 CELF2 CEP170B CER1 CFAP126 CLDN1 CMAS CNGA4 COCH COL9A2 COMMD7 COXFA4L2 CPE CRISPLD1 CTNNA3 CTSF CXCR4 DAB1 DACH1 DDIT4 DECR1 DKK1 DKK4 DLGAP2 DMBX1 DMTN DNAJC25 DNAJC6 DNASE1L3 DNER DOK6 DRAXIN DSCAM DUSP4 DUSP6 EFNA3 EFR3B EHHADH ELOVL2 ENTREP1 EOGT EOMES EPB41L3 EPHA1 EPSTI1 ERBB4 ERICH3 ESYT3 ETV1 EXOC6 FAM13C FAM184A FAM20A FAM222A FBXO34 FGF17 FGF5 FLNB FLRT3 FMN2 FOXO1 FRMD6 FXYD6 FZD2 FZD5 FZD8 GAB2 GABRA5 GABRB3 GABRE GABRQ GBX1 GDA GLRX GNAO1 GNG4 GPR132 GRIPAP1 GRP GSC GUCY1A2 HAND2 HDX HHEX HOMER2 HOOK1 HRK HS3ST2 HTR1E ID1 IER3 ITGA3 ITGA4 ITIH5 JUP KCNF1 KCNJ2 KCNJ3 KCNJ8 KCNK12 KIT KL KLKB1 LAMA2 LAPTM4A LARGE1 LAYN LCP1 LMX1B LPAR4 LRFN5 LRIG1 LRIG3 LRP1B LRRC43 LRRC53 LRRCC1 LYPD1 MAGI2 MAML3 MAOA MAP3K15 MAP3K8 MAP3K9 MAPK10 MARCHF3 MB21D2 MBP MCAM MCCC1 MCF2L2 MDGA2 ME2 MED12L MEGF10 MEPE MIXL1 MLLT3 MME MMP17 MMP23B MN1 MT-CO3 MT-CYB MT-ND1 MT-ND2 MTUS1 MX2 MXRA5 MYB MYCT1 NAALAD2 NBL1 NCR1 NFASC NFKBIA NMU NODAL NOTUM NPM2 NR3C1 NR5A2 NT5DC3 NTN1 NTN4 NXPH4 ODAD2 OPA1 OR10D3 OR6S1 OR8G5 OSBPL6 OSMR OTUD5 OTX2 OXTR PAQR5 PCDH18 PCDH20 PCDHB5 PCED1B PDZRN4 PGPEP1 PIK3AP1 PIK3CB PIK3R3 PIK3R5 PIM2 PLA2G3 PLAU PLCB1 PLCXD3 PLD1 PLEKHG6 PLSCR4 PNRC1 POLB POMC PPP1R1B PRDM1 PRKAG2 PRKD1 PROSER2 PROX1 PRR16 PRSS1 PRSS12 PRSS23 PRSS35 PTGFR PTGR1 PTPN14 PWWP3B RAB11FIP4 RABGAP1L RASGRP1 RFPL1 RFPL2 RFPL3 RFTN1 RGS17 RHAG RHOBTB3 RHOD RNF182 RSPO3 RTN4R RUBCNL RUNX1T1 S1PR3 SALL2 SAMD11 SAMD3 SATB1 SBK1 SDK2 SEC11C SEMA3D SEMA3E SEMA5A SEMA6B SERHL2 SFRP1 SHH SHISA2 SLC1A1 SLC27A6 SLC2A3 SLC2A8 SLC35F3 SLC39A8 SLC8A2 SLCO1A2 SMARCD3 SMIM24 SNRPD3 SORBS1 SOX17 SOX4 SP8 SPHKAP SPOCK3 SSTR2 ST8SIA4 STARD9 STC1 STIL SYNE1 SYT10 TBC1D9 TBR1 TDRD7 TEC TENM1 TENM2 TENM3 TENT5A TESC TFAP2C TFE3 TGIF1 THBD TIGD4 TIMM17B TIMP2 TLX2 TM7SF2 TMC2 TMC3 TMEM132B TMEM170B TMEM255A TNFAIP8 TNFRSF11A TNFRSF11B TNFRSF14 TNFRSF21 TNIK TRIB1 TRPC3 TRPC4 TRPM2 TSPAN12 TWIST1 UMODL1 UNC13C UNCX USP2 UTRN VAV3 WDR72 WDR86 XCL2 YPEL5 ZDHHC2 ZNF69 ZNF703 ZNF792 ZSWIM5

Column: 44318_2025_409_MOESM3_ESM.xlsx-HAND1_neg_targets-ID
Genes (374): AACS ABCC9 ABHD6 ABLIM3 ACOX3 ADAMTS12 ADAMTS19 ADAMTS5 ADGRG2 ADRA2A ADTRP AGFG2 AGL AKAP19 AMIGO2 AMPH ANGPT1 ANXA1 AP1S2 APBB2 APOL3 ARHGAP24 ARHGEF15 ARMC7 ARRDC1 ASB5 ASB9 ATP1B2 B3GNT2 B3GNT4 B3GNT5 B3GNT7 B4GALT4 BCAT2 BMP7 C3orf80 CA11 CACNA1B CACNA2D3 CADPS2 CALB1 CALCR CAMKK2 CAPN12 CARMIL2 CASK CASP6 CASQ2 CAV1 CAV2 CAVIN3 CCDC81 CCKBR CCN2 CCNG2 CD177 CD36 CD48 CDH18 CDH8 CDRT4 CELF2 CEP170B CER1 CFAP126 CLDN1 CMAS CNGA4 COCH COL9A2 COMMD7 COXFA4L2 CPE CRISPLD1 CTNNA3 CTSF CXCR4 DAB1 DACH1 DDIT4 DECR1 DKK1 DKK4 DLGAP2 DMBX1 DMTN DNAJC25 DNAJC6 DNASE1L3 DNER DOK6 DRAXIN DSCAM DUSP4 DUSP6 EFNA3 EFR3B EHHADH ELOVL2 ENTREP1 EOGT EOMES EPB41L3 EPHA1 EPSTI1 ERBB4 ERICH3 ESYT3 ETV1 EXOC6 FAM13C FAM184A FAM20A FAM222A FBXO34 FGF17 FGF5 FLNB FLRT3 FMN2 FOXO1 FRMD6 FXYD6 FZD2 FZD5 FZD8 GAB2 GABRA5 GABRB3 GABRE GABRQ GBX1 GDA GLRX GNAO1 GNG4 GPR132 GRIPAP1 GRP GSC GUCY1A2 HAND2 HDX HHEX HOMER2 HOOK1 HRK HS3ST2 HTR1E ID1 IER3 ITGA3 ITGA4 ITIH5 JUP KCNF1 KCNJ2 KCNJ3 KCNJ8 KCNK12 KIT KL KLKB1 LAMA2 LAPTM4A LARGE1 LAYN LCP1 LMX1B LPAR4 LRFN5 LRIG1 LRIG3 LRP1B LRRC43 LRRC53 LRRCC1 LYPD1 MAGI2 MAML3 MAOA MAP3K15 MAP3K8 MAP3K9 MAPK10 MARCHF3 MB21D2 MBP MCAM MCCC1 MCF2L2 MDGA2 ME2 MED12L MEGF10 MEPE MIXL1 MLLT3 MME MMP17 MMP23B MN1 MTUS1 MX2 MXRA5 MYB MYCT1 NAALAD2 NCR1 NFASC NFKBIA NMU NODAL NOTUM NPM2 NR3C1 NR5A2 NT5DC3 NTN1 NTN4 NXPH4 ODAD2 OPA1 OR10D3 OR6S1 OR8G5 OSBPL6 OSMR OTUD5 OTX2 OXTR PAQR5 PCDH18 PCDH20 PCDHB5 PCED1B PDZRN4 PGPEP1 PIK3AP1 PIK3CB PIK3R3 PIK3R5 PIM2 PLA2G3 PLAU PLCB1 PLCXD3 PLD1 PLEKHG6 PLSCR4 PNRC1 POLB POMC PPP1R1B PRDM1 PRKAG2 PRKD1 PROSER2 PROX1 PRR16 PRSS1 PRSS12 PRSS23 PRSS35 PTGFR PTGR1 PTPN14 PWWP3B RAB11FIP4 RABGAP1L RASGRP1 RFPL1 RFPL2 RFPL3 RFTN1 RGS17 RHAG RHOBTB3 RHOD RNF182 RSPO3 RTN4R RUBCNL RUNX1T1 S1PR3 SALL2 SAMD11 SAMD3 SATB1 SBK1 SDK2 SEC11C SEMA3D SEMA3E SEMA5A SEMA6B SERHL2 SFRP1 SHH SHISA2 SLC1A1 SLC27A6 SLC2A3 SLC2A8 SLC35F3 SLC39A8 SLC8A2 SLCO1A2 SMARCD3 SMIM24 SNRPD3 SORBS1 SOX17 SOX4 SP8 SPHKAP SPOCK3 SSTR2 ST8SIA4 STARD9 STC1 STIL SYNE1 SYT10 TBC1D9 TBR1 TDRD7 TEC TENM1 TENM2 TENM3 TENT5A TESC TFAP2C TFE3 TGIF1 THBD TIGD4 TIMM17B TIMP2 TLX2 TM7SF2 TMC2 TMC3 TMEM132B TMEM170B TMEM255A TNFAIP8 TNFRSF11A TNFRSF11B TNFRSF14 TNFRSF21 TNIK TRIB1 TRPC3 TRPC4 TRPM2 TSPAN12 TWIST1 UMODL1 UNC13C UNCX USP2 UTRN VAV3 WDR72 WDR86 XCL2 YPEL5 ZDHHC2 ZNF69 ZNF703 ZNF792 ZSWIM5

Column: 44318_2025_409_MOESM3_ESM.xlsx-WT_vs_null-Gene
Genes (810): AACS ABCC9 ABHD6 ABLIM3 ABTB2 ACOX3 ACTN1 ACVRL1 ADAM12 ADAM19 ADAMTS12 ADAMTS19 ADAMTS5 ADAMTS9 ADAMTSL2 ADGRA2 ADGRB2 ADGRG2 ADGRG6 ADNP2 ADORA1 ADRA2A ADRA2C ADTRP AFAP1L2 AGA AGFG2 AGL AHNAK AJAP1 AKAP19 ALDH1A3 AMER3 AMIGO2 AMPH ANGPT1 ANKH ANKS6 ANXA1 AP1S2 APBB2 APOL3 AQP3 ARAP3 ARHGAP24 ARHGAP40 ARHGAP44 ARHGEF10L ARHGEF15 ARL4C ARMC7 ARMH4 ARRDC1 ARRDC3 ASB5 ASB9 ASCL2 ASS1 ATF3 ATOH8 ATP1B2 ATP8B4 ATRNL1 B3GALNT1 B3GNT2 B3GNT4 B3GNT5 B3GNT7 B4GALT4 BAG3 BAMBI BCAT2 BEX1 BGN BLCAP BMP2 BMP4 BMP7 C3orf80 CA11 CACNA1B CACNA2D3 CADM1 CADPS2 CALB1 CALB2 CALCR CAMKK2 CAPN12 CARMIL2 CASK CASP6 CASQ2 CAT CAV1 CAV2 CAVIN3 CBLN1 CCBE1 CCDC81 CCKBR CCN2 CCNG2 CD177 CD1D CD24 CD36 CD44 CD48 CD6 CDH11 CDH18 CDH22 CDH3 CDH4 CDH8 CDHR1 CDRT4 CELF2 CEMIP2 CEP170B CER1 CES1 CFAP126 CGNL1 CHGA CHST1 CHSY1 CITED2 CLDN1 CLDN11 CLEC1A CLSTN2 CMAS CMTM3 CMTM4 CMTM7 CNGA4 CNIH3 COBLL1 COCH COL1A2 COL5A1 COL6A5 COL6A6 COL9A2 COLEC12 COMMD7 COXFA4L2 CPE CRB2 CREB3L1 CREG1 CRISPLD1 CST3 CTNNA3 CTSF CTSK CUBN CXCR4 CYGB DAAM1 DAB1 DACH1 DCC DCLK1 DDIT4 DECR1 DENND2B DGKB DISP3 DKK1 DKK3 DKK4 DLGAP2 DMBX1 DMTN DNAJC25 DNAJC6 DNASE1L3 DNER DOK4 DOK6 DRAXIN DSCAM DUSP10 DUSP4 DUSP6 DUSP7 EDA EFHD2 EFNA3 EFNB1 EFR3B EGLN3 EHD3 EHHADH ELAPOR2 ELF3 ELN ELOVL2 EMP1 EMX1 ENTREP1 EOGT EOMES EPB41L3 EPHA1 EPHB2 EPSTI1 ERBB4 ERICH3 ESYT3 ETV1 EXOC1L EXOC6 F3 FAM111A FAM13A FAM13C FAM184A FAM20A FAM222A FAM234B FAM89A FBLN2 FBXO34 FEZ1 FGD5 FGF17 FGF19 FGF4 FGF5 FGFR1 FGFR2 FHL2 FIBIN FLNB FLRT2 FLRT3 FLT1 FMN2 FMOD FNIP2 FOS FOSL2 FOXC2 FOXD1 FOXF1 FOXN4 FOXO1 FRMD4B FRMD6 FRMPD2 FST FXYD6 FZD2 FZD5 FZD8 GAB2 GABRA5 GABRB3 GABRE GABRQ GAD1 GADD45A GADD45G GALNT17 GAS7 GATA2 GATA3 GBP4 GBX1 GCK GCNT1 GDA GDF2 GDF3 GFPT2 GLIPR2 GLRX GLT1D1 GNAI1 GNAO1 GNAZ GNG2 GNG4 GPR132 GPR143 GPR20 GPR83 GRAP2 GRHL3 GRIPAP1 GRP GSC GUCY1A2 GYPE H2AC25 H2BC26 HAND1 HAND2 HAS2 HCN4 HDX HECW2 HEY2 HHEX HIC1 HK1 HLX HOMER2 HOOK1 HOPX HOXB2 HOXB3 HOXB4 HOXB5 HOXB6 HOXB7 HOXB8 HOXB9 HPDL HRH2 HRK HS3ST2 HTR1E HTRA1 HUNK HVCN1 ICA1 ID1 ID2 IER3 IGDCC3 IGFBP4 IGFBP5 IGSF3 IKZF1 IL6 INSYN1 INSYN2B ITGA3 ITGA4 ITIH5 JAZF1 JCAD JUN JUP KATNB1 KAZN KCNC4 KCNF1 KCNG1 KCNH2 KCNH5 KCNJ2 KCNJ3 KCNJ8 KCNK12 KCNK17 KCNN2 KDR KIAA0930 KIAA1217 KIF26A KIF5C KIT KL KLF2 KLF5 KLF6 KLHL4 KLHL6 KLKB1 KLRG2 KRT19 KRTCAP3 LAD1 LAMA2 LAMC3 LAPTM4A LARGE1 LAYN LCP1 LEF1 LEFTY1 LEFTY2 LGALS12 LGI2 LGR4 LGR5 LHFPL6 LIMA1 LIPG LMNA LMNTD1 LMO2 LMX1B LOXL1 LPAR4 LPGAT1 LRATD1 LRFN5 LRIG1 LRIG3 LRP1B LRRC32 LRRC43 LRRC53 LRRCC1 LRRN1 LRRN4 LUM LYN LYPD1 LYPD6B MAB21L2 MAF MAGI2 MAML3 MAOA MAP1B MAP3K15 MAP3K8 MAP3K9 MAPK10 MARCHF3 MB21D2 MBP MCAM MCCC1 MCF2L2 MDFIC MDGA2 ME2 MED12L MEGF10 MEIS2 MEPE MESP1 MESP2 MFAP4 MGAT3 MGAT5B MICALL1 MID1 MINAR1 MIXL1 MLLT3 MME MMP15 MMP17 MMP23B MN1 MPPED2 MRAP MT-ATP6 MT-CO2 MT-CO3 MT-CYB MT-ND1 MT-ND2 MT-ND4 MT-ND5 MTUS1 MX2 MXRA5 MYB MYCN MYCT1 MYL4 MYO5B MYOCD MYOF NAA60 NAALAD2 NAB1 NAV2 NBL1 NCR1 NECTIN1 NETO1 NEURL1B NFASC NFIA NFKBIA NHSL3 NKAIN3 NMD3 NMU NOD1 NODAL NOG NOTUM NPM2 NR0B1 NR3C1 NR5A2 NRG1 NRG2 NRN1L NSMCE1 NT5DC3 NTN1 NTN4 NUAK1 NXPH4 OAF OAS1 OAS3 ODAD2 OPA1 OPHN1 OR10D3 OR6S1 OR8G5 OSBP2 OSBPL6 OSMR OTUD5 OTX2 OXTR P2RY6 PALLD PALM PALM2AKAP2 PAPSS1 PAQR5 PARVB PCDH17 PCDH18 PCDH19 PCDH20 PCDHB5 PCED1B PCSK2 PDE10A PDE4D PDZD2 PDZRN4 PELI2 PENK PFKP PGA5 PGF PGPEP1 PHLDB2 PID1 PIK3AP1 PIK3CB PIK3R1 PIK3R3 PIK3R5 PIM2 PJA1 PKIA PLA2G3 PLAU PLCB1 PLCE1 PLCXD3 PLD1 PLD5 PLEKHA6 PLEKHA7 PLEKHG6 PLSCR4 PNRC1 POLB POMC PPARGC1B PPP1R1B PQBP1 PRDM1 PRKAG2 PRKD1 PRNP PROSER2 PROX1 PRR16 PRR9 PRSS1 PRSS12 PRSS23 PRSS35 PRTG PSTPIP2 PTCHD1 PTGFR PTGR1 PTGS1 PTPN14 PURG PVR PWWP3B PXYLP1 RAB11FIP4 RABGAP1L RASA3 RASGRP1 RASGRP3 RASSF10 RASSF8 RBFA RBFOX3 RBMS3 RBP1 RCSD1 RFPL1 RFPL2 RFPL3 RFTN1 RGS13 RGS17 RHAG RHOB RHOBTB3 RHOD RIMBP2 RND3 RNF17 RNF175 RNF182 RNF19B ROR1 RPH3A RSPO3 RTN4R RUBCNL RUNX1 RUNX1T1 RYR2 S1PR3 SALL1 SALL2 SAMD11 SAMD3 SATB1 SBK1 SDC4 SDK2 SEC11C SEC14L2 SEMA3D SEMA3E SEMA5A SEMA6B SEMA6D SEMA7A SERHL2 SFRP1 SGK3 SH2D4B SH3RF2 SHH SHISA2 SHISA6 SHISA9 SHOX2 SIX1 SLC1A1 SLC1A3 SLC1A5 SLC27A6 SLC2A3 SLC2A8 SLC35A2 SLC35F3 SLC36A2 SLC38A5 SLC39A8 SLC47A1 SLC6A1 SLC8A2 SLCO1A2 SLCO2A1 SLIT3 SLPI SMAD3 SMAD9 SMARCD3 SMIM24 SMOX SNAI1 SNAI2 SNCAIP SNPH SNRPD3 SNTG1 SOCS1 SORBS1 SOX17 SOX4 SOX7 SP8 SPHKAP SPOCK3 SPRY1 SPRY4 SPSB4 SRC SSTR2 ST3GAL1 ST6GALNAC5 ST8SIA2 ST8SIA4 STARD9 STC1 STC2 STEAP1B STIL STK17B STRA6 SVEP1 SYNE1 SYT10 TANC1 TBC1D9 TBR1 TBX3 TBXT TCERG1L TDRD7 TEAD1 TEC TENM1 TENM2 TENM3 TENT5A TESC TFAP2A TFAP2C TFE3 TGIF1 THBD TIGD4 TIMM17B TIMP2 TLE3 TLX2 TM7SF2 TMC2 TMC3 TMEM132B TMEM170B TMEM185A TMEM255A TMEM54 TMEM74B TMEM88 TMOD1 TNC TNFAIP3 TNFAIP8 TNFRSF11A TNFRSF11B TNFRSF14 TNFRSF1B TNFRSF21 TNFSF9 TNIK TNS4 TOM1L1 TOMM7 TRIB1 TRIM8 TRPC3 TRPC4 TRPM2 TRPV2 TSHZ3 TSPAN12 TSPAN32 TTC39B TUBB2B TUBB6 TWIST1 UMODL1 UNC13C UNC5B UNC5C UNCX UQCC4 USP18 USP2 UTRN VASN VAV3 VEGFA WDR45 WDR72 WDR86 WIPF1 WLS WNT11 WNT4 XCL2 XYLT1 YPEL5 ZAP70 ZBTB8A ZCCHC24 ZDHHC2 ZFP36L2 ZNF69 ZNF703 ZNF792 ZNF90 ZSWIM5

Column: 44318_2025_409_MOESM3_ESM.xlsx-WT_vs_null-ID
Genes (800): AACS ABCC9 ABHD6 ABLIM3 ABTB2 ACOX3 ACTN1 ACVRL1 ADAM12 ADAM19 ADAMTS12 ADAMTS19 ADAMTS5 ADAMTS9 ADAMTSL2 ADGRA2 ADGRB2 ADGRG2 ADGRG6 ADNP2 ADORA1 ADRA2A ADRA2C ADTRP AFAP1L2 AGA AGFG2 AGL AHNAK AJAP1 AKAP19 ALDH1A3 AMER3 AMIGO2 AMPH ANGPT1 ANKH ANKS6 ANXA1 AP1S2 APBB2 APOL3 AQP3 ARAP3 ARHGAP24 ARHGAP40 ARHGAP44 ARHGEF10L ARHGEF15 ARL4C ARMC7 ARMH4 ARRDC1 ARRDC3 ASB5 ASB9 ASCL2 ASS1 ATF3 ATOH8 ATP1B2 ATP8B4 ATRNL1 B3GALNT1 B3GNT2 B3GNT4 B3GNT5 B3GNT7 B4GALT4 BAG3 BAMBI BCAT2 BEX1 BGN BLCAP BMP2 BMP4 BMP7 C3orf80 CA11 CACNA1B CACNA2D3 CADM1 CADPS2 CALB1 CALB2 CALCR CAMKK2 CAPN12 CARMIL2 CASK CASP6 CASQ2 CAT CAV1 CAV2 CAVIN3 CBLN1 CCBE1 CCDC81 CCKBR CCN2 CCNG2 CD177 CD1D CD24 CD36 CD44 CD48 CD6 CDH11 CDH18 CDH22 CDH3 CDH4 CDH8 CDHR1 CDRT4 CELF2 CEMIP2 CEP170B CER1 CES1 CFAP126 CGNL1 CHGA CHST1 CHSY1 CITED2 CLDN1 CLDN11 CLEC1A CLSTN2 CMAS CMTM3 CMTM4 CMTM7 CNGA4 CNIH3 COBLL1 COCH COL1A2 COL5A1 COL6A5 COL6A6 COL9A2 COLEC12 COMMD7 COXFA4L2 CPE CRB2 CREB3L1 CREG1 CRISPLD1 CST3 CTNNA3 CTSF CTSK CUBN CXCR4 CYGB DAAM1 DAB1 DACH1 DCC DCLK1 DDIT4 DECR1 DENND2B DGKB DISP3 DKK1 DKK3 DKK4 DLGAP2 DMBX1 DMTN DNAJC25 DNAJC6 DNASE1L3 DNER DOK4 DOK6 DRAXIN DSCAM DUSP10 DUSP4 DUSP6 DUSP7 EDA EFHD2 EFNA3 EFNB1 EFR3B EGLN3 EHD3 EHHADH ELAPOR2 ELF3 ELN ELOVL2 EMP1 EMX1 ENTREP1 EOGT EOMES EPB41L3 EPHA1 EPHB2 EPSTI1 ERBB4 ERICH3 ESYT3 ETV1 EXOC1L EXOC6 F3 FAM111A FAM13A FAM13C FAM184A FAM20A FAM222A FAM234B FAM89A FBLN2 FBXO34 FEZ1 FGD5 FGF17 FGF19 FGF4 FGF5 FGFR1 FGFR2 FHL2 FIBIN FLNB FLRT2 FLRT3 FLT1 FMN2 FMOD FNIP2 FOS FOSL2 FOXC2 FOXD1 FOXF1 FOXN4 FOXO1 FRMD4B FRMD6 FRMPD2 FST FXYD6 FZD2 FZD5 FZD8 GAB2 GABRA5 GABRB3 GABRE GABRQ GAD1 GADD45A GADD45G GALNT17 GAS7 GATA2 GATA3 GBP4 GBX1 GCK GCNT1 GDA GDF2 GDF3 GFPT2 GLIPR2 GLRX GLT1D1 GNAI1 GNAO1 GNAZ GNG2 GNG4 GPR132 GPR143 GPR20 GPR83 GRAP2 GRHL3 GRIPAP1 GRP GSC GUCY1A2 GYPE H2AC25 H2BC26 HAND1 HAND2 HAS2 HCN4 HDX HECW2 HEY2 HHEX HIC1 HK1 HLX HOMER2 HOOK1 HOPX HOXB2 HOXB3 HOXB4 HOXB5 HOXB6 HOXB7 HOXB8 HOXB9 HPDL HRH2 HRK HS3ST2 HTR1E HTRA1 HUNK HVCN1 ICA1 ID1 ID2 IER3 IGDCC3 IGFBP4 IGFBP5 IGSF3 IKZF1 IL6 INSYN1 INSYN2B ITGA3 ITGA4 ITIH5 JAZF1 JCAD JUN JUP KATNB1 KAZN KCNC4 KCNF1 KCNG1 KCNH2 KCNH5 KCNJ2 KCNJ3 KCNJ8 KCNK12 KCNK17 KCNN2 KDR KIAA0930 KIAA1217 KIF26A KIF5C KIT KL KLF2 KLF5 KLF6 KLHL4 KLHL6 KLKB1 KLRG2 KRT19 KRTCAP3 LAD1 LAMA2 LAMC3 LAPTM4A LARGE1 LAYN LCP1 LEF1 LEFTY1 LEFTY2 LGALS12 LGI2 LGR4 LGR5 LHFPL6 LIMA1 LIPG LMNA LMNTD1 LMO2 LMX1B LOXL1 LPAR4 LPGAT1 LRATD1 LRFN5 LRIG1 LRIG3 LRP1B LRRC32 LRRC43 LRRC53 LRRCC1 LRRN1 LRRN4 LUM LYN LYPD1 LYPD6B MAB21L2 MAF MAGI2 MAML3 MAOA MAP1B MAP3K15 MAP3K8 MAP3K9 MAPK10 MB21D2 MBP MCAM MCCC1 MCF2L2 MDFIC MDGA2 ME2 MED12L MEGF10 MEIS2 MEPE MESP1 MESP2 MFAP4 MGAT3 MGAT5B MICALL1 MID1 MINAR1 MIXL1 MLLT3 MME MMP15 MMP17 MMP23B MN1 MPPED2 MRAP MTUS1 MX2 MXRA5 MYB MYCN MYCT1 MYL4 MYO5B MYOCD MYOF NAA60 NAALAD2 NAB1 NAV2 NCR1 NECTIN1 NETO1 NEURL1B NFASC NFIA NFKBIA NHSL3 NKAIN3 NMD3 NMU NOD1 NODAL NOG NOTUM NPM2 NR0B1 NR3C1 NR5A2 NRG1 NRG2 NRN1L NSMCE1 NT5DC3 NTN1 NTN4 NUAK1 NXPH4 OAF OAS1 OAS3 ODAD2 OPA1 OPHN1 OR10D3 OR6S1 OR8G5 OSBP2 OSBPL6 OSMR OTUD5 OTX2 OXTR P2RY6 PALLD PALM PALM2AKAP2 PAPSS1 PAQR5 PARVB PCDH17 PCDH18 PCDH19 PCDH20 PCDHB5 PCED1B PCSK2 PDE10A PDE4D PDZD2 PDZRN4 PELI2 PENK PFKP PGA5 PGF PGPEP1 PHLDB2 PID1 PIK3AP1 PIK3CB PIK3R1 PIK3R3 PIK3R5 PIM2 PJA1 PKIA PLA2G3 PLAU PLCB1 PLCE1 PLCXD3 PLD1 PLD5 PLEKHA6 PLEKHA7 PLEKHG6 PLSCR4 PNRC1 POLB POMC PPARGC1B PPP1R1B PQBP1 PRDM1 PRKAG2 PRKD1 PRNP PROSER2 PROX1 PRR16 PRR9 PRSS1 PRSS12 PRSS23 PRSS35 PRTG PSTPIP2 PTCHD1 PTGFR PTGR1 PTGS1 PTPN14 PURG PVR PWWP3B PXYLP1 RAB11FIP4 RABGAP1L RASA3 RASGRP1 RASGRP3 RASSF10 RASSF8 RBFA RBFOX3 RBMS3 RBP1 RCSD1 RFPL1 RFPL2 RFPL3 RFTN1 RGS13 RGS17 RHAG RHOB RHOBTB3 RHOD RIMBP2 RND3 RNF17 RNF175 RNF182 RNF19B ROR1 RPH3A RSPO3 RTN4R RUBCNL RUNX1 RUNX1T1 RYR2 S1PR3 SALL1 SALL2 SAMD11 SAMD3 SATB1 SBK1 SDC4 SDK2 SEC11C SEC14L2 SEMA3D SEMA3E SEMA5A SEMA6B SEMA6D SEMA7A SERHL2 SFRP1 SGK3 SH2D4B SH3RF2 SHH SHISA2 SHISA6 SHISA9 SHOX2 SIX1 SLC1A1 SLC1A3 SLC1A5 SLC27A6 SLC2A3 SLC2A8 SLC35A2 SLC35F3 SLC36A2 SLC38A5 SLC39A8 SLC47A1 SLC6A1 SLC8A2 SLCO1A2 SLCO2A1 SLIT3 SLPI SMAD3 SMAD9 SMARCD3 SMIM24 SMOX SNAI1 SNAI2 SNCAIP SNPH SNRPD3 SNTG1 SOCS1 SORBS1 SOX17 SOX4 SOX7 SP8 SPHKAP SPOCK3 SPRY1 SPRY4 SPSB4 SRC SSTR2 ST3GAL1 ST6GALNAC5 ST8SIA2 ST8SIA4 STARD9 STC1 STC2 STEAP1B STIL STK17B STRA6 SVEP1 SYNE1 SYT10 TANC1 TBC1D9 TBR1 TBX3 TBXT TCERG1L TDRD7 TEAD1 TEC TENM1 TENM2 TENM3 TENT5A TESC TFAP2A TFAP2C TFE3 TGIF1 THBD TIGD4 TIMM17B TIMP2 TLE3 TLX2 TM7SF2 TMC2 TMC3 TMEM132B TMEM170B TMEM185A TMEM255A TMEM54 TMEM74B TMEM88 TMOD1 TNC TNFAIP3 TNFAIP8 TNFRSF11A TNFRSF11B TNFRSF14 TNFRSF1B TNFRSF21 TNFSF9 TNIK TNS4 TOM1L1 TOMM7 TRIB1 TRIM8 TRPC3 TRPC4 TRPM2 TRPV2 TSHZ3 TSPAN12 TSPAN32 TTC39B TUBB2B TUBB6 TWIST1 UMODL1 UNC13C UNC5B UNC5C UNCX UQCC4 USP18 USP2 UTRN VASN VAV3 VEGFA WDR45 WDR72 WDR86 WIPF1 WLS WNT11 WNT4 XCL2 XYLT1 YPEL5 ZAP70 ZBTB8A ZCCHC24 ZDHHC2 ZFP36L2 ZNF69 ZNF703 ZNF792 ZNF90 ZSWIM5

Column: 44318_2025_409_MOESM3_ESM.xlsx-High_vs_Low-Gene
Genes (1526): AACS ABCA1 ABCC9 ABCG4 ABHD17C ABHD4 ABHD6 ABLIM1 ABLIM3 ABR ABTB2 ABTB3 ACE ACOX3 ACP5 ACSL6 ACSM4 ACTC1 ACTN1 ACVRL1 ADA ADAM19 ADAMTS12 ADAMTS15 ADAMTS19 ADAMTS5 ADAMTS8 ADAMTS9 ADAMTSL2 ADCY3 ADCY8 ADCYAP1R1 ADGRA2 ADGRB2 ADGRG2 ADGRG6 ADM ADNP2 ADORA1 ADRA2A ADRA2C ADTRP AFAP1L2 AFF3 AGFG2 AGL AGPAT3 AHNAK AKAP12 AKAP13 AKAP19 AKTIP ALCAM ALDH1A3 ALDH2 ALPK2 AMIGO2 AMPH ANG ANGPT1 ANGPTL2 ANK2 ANKDD1A ANKH ANKRD13B ANKS6 ANO1 ANO5 ANXA1 AP1S2 APBB2 APLNR APOL3 AQP1 AQP11 AQP3 ARHGAP18 ARHGAP20 ARHGAP24 ARHGAP27 ARHGAP40 ARHGAP44 ARHGEF10L ARHGEF15 ARHGEF16 ARHGEF17 ARHGEF3 ARL14 ARL4C ARL4D ARL9 ARMC7 ARMH4 ARNT2 ARRDC1 ARRDC3 ARSL ARVCF ARX ASB5 ASB9 ASCL2 ASIC2 ASPHD2 ASS1 ASXL3 ATF3 ATOH8 ATP1B2 ATPAF2 ATRNL1 AUTS2 AZIN2 B3GALNT1 B3GNT2 B3GNT4 B3GNT5 B3GNT7 B4GALT4 BAG2 BAG3 BAIAP2L1 BAMBI BCAR3 BCAT2 BCL11A BCL6 BET1 BEX1 BFSP1 BHLHE22 BIN1 BLCAP BMF BMP4 BMP5 BMP7 BMPER BNC2 BOP1 BRDT BST2 BTBD3 BTG3 BTK C11orf21 C13orf42 C16orf46 C1QTNF6 C1orf115 C1orf226 C3 C3orf80 C4orf50 C6orf132 C7 CA11 CA8 CACNA1B CACNA2D3 CACNB2 CADM1 CADM4 CADPS2 CALB1 CALB2 CALCR CALN1 CAMK1 CAMKK2 CAMSAP3 CAPN12 CAPN2 CARMIL2 CASK CASP6 CASQ2 CAT CAV1 CAV2 CAVIN3 CBX4 CBX8 CCBE1 CCDC150 CCDC152 CCDC34 CCDC51 CCDC60 CCDC69 CCDC81 CCDC85C CCDC86 CCDC88B CCDC92 CCKBR CCL2 CCN2 CCNG2 CD109 CD177 CD200 CD300E CD36 CD3D CD44 CD48 CD6 CD82 CDA CDC42EP1 CDC42EP2 CDC42EP3 CDH11 CDH12 CDH18 CDH20 CDH22 CDH24 CDH4 CDH8 CDHR1 CDKN2C CDRT4 CDX2 CEACAM19 CELF2 CELF3 CEMIP2 CEP170B CER1 CERKL CES1 CES5A CFAP126 CFAP221 CFAP46 CFLAR CGNL1 CHGA CHMP4C CHODL CHRNA3 CHRNB4 CHST1 CHSY1 CIDEB CITED2 CLCF1 CLCNKA CLDN1 CLDN11 CLDN22 CLDN6 CLEC14A CLEC1A CLN8 CLSTN2 CLVS2 CMAS CMKLR1 CMTM3 CMTM4 CMTM6 CMTM7 CMTM8 CNGA3 CNGA4 CNIH3 CNOT12 CNTN4 CNTNAP5 COBL COBLL1 COCH COL11A1 COL16A1 COL22A1 COL26A1 COL4A6 COL5A1 COL6A5 COL6A6 COL9A2 COLEC12 COMMD7 COXFA4L2 CPE CPED1 CPLANE1 CPLX2 CPT1A CR1L CRABP2 CRACR2A CRB2 CREB3L1 CREG1 CRHBP CRISPLD1 CROT CRYGB CSMD1 CSPG4 CST6 CTDSPL CTNNA3 CTSF CTSK CUX2 CXCL5 CXCR4 CXorf65 CYB561 CYB5D1 CYGB CYP1B1 CYP26A1 CYP27A1 CYP2D6 CYP4X1 CYTL1 DAAM1 DAB1 DACH1 DACT2 DACT3 DAPK2 DBNDD2 DCLK3 DCUN1D1 DCUN1D3 DDIT4 DDIT4L DECR1 DEFA6 DENND1B DENND2B DGKB DIO3 DISP3 DKK1 DKK3 DKK4 DLG2 DLG5 DLGAP2 DMBX1 DMTN DNAJC25 DNAJC6 DNASE1L3 DNER DNMT3L DOC2B DOCK8 DOK4 DOK6 DOP1A DORIP1 DPF3 DPP10 DPYD DRAXIN DRC7 DRD2 DSCAM DSEL DTWD2 DUSP10 DUSP2 DUSP4 DUSP6 DUSP7 DYRK1B DYRK2 E2F8 EDIL3 EDNRA EFHD2 EFNA3 EFNB1 EFNB2 EFR3B EGLN3 EGR1 EHD3 EHHADH ELAPOR2 ELF3 ELFN1 ELL2 ELN ELOVL2 EML1 EMP1 ENC1 ENDOD1 ENG ENO2 ENOX1 ENPP4 ENTREP1 EOGT EOMES EPB41L3 EPCAM EPHA1 EPHB2 EPSTI1 ERBB4 ERICH3 ESRRG ESYT3 ETHE1 ETS1 ETV1 ETV6 EXO1 EXOC1L EXOC6 EYA4 F11R F13A1 F3 FABP7 FAIM FAM110B FAM13A FAM13C FAM163B FAM174B FAM177B FAM184A FAM20A FAM221A FAM222A FAM234B FAM241B FAM43A FAM89A FAT3 FAXDC2 FBLIM1 FBLN2 FBLN5 FBN1 FBXO27 FBXO34 FEZ1 FGD4 FGD5 FGF11 FGF17 FGF19 FGF3 FGF4 FGF5 FGFR1 FGFR2 FHL2 FIBIN FICD FITM2 FLCN FLI1 FLNB FLRT2 FLRT3 FLT1 FMN1 FMN2 FMOD FN3K FNBP1L FNDC11 FNDC4 FNIP2 FOS FOSL2 FOXA2 FOXC1 FOXD2 FOXF1 FOXF2 FOXN4 FOXO1 FOXP4 FOXQ1 FRMD4A FRMD4B FRMD6 FRMD8 FRMPD2 FRZB FSHR FST FSTL4 FUT4 FUT8 FXYD6 FZD10 FZD2 FZD5 FZD8 GAB2 GABBR2 GABRA5 GABRB3 GABRE GABRQ GAD1 GADD45A GADD45B GADD45G GAL3ST1 GAL3ST3 GALM GALNT10 GALNT12 GALNT8 GAPT GAS6 GATA2 GATA3 GATM GBP2 GBP4 GBP5 GBX1 GCA GCK GCNT1 GDA GDAP1 GDF10 GDF2 GDF3 GDF6 GDNF GDPD5 GFOD1 GFPT2 GIMAP5 GLI3 GLIPR2 GLRX GLT1D1 GNAO1 GNG12 GNG2 GNG4 GOSR2 GPC2 GPR132 GPR155 GPR162 GPR176 GPR183 GPR19 GPR20 GPR37 GPR39 GPR83 GPRC5C GPSM2 GPX2 GRAP2 GREB1L GREM2 GRIK2 GRIPAP1 GRP GRPR GSC GSTT2B GTPBP3 GUCY1A2 GYPE H1-2 H1-4 H2AC25 H2BC26 HACD2 HAND1 HAND2 HAPLN1 HAS2 HCN4 HDC HDX HEBP1 HECW2 HES1 HES6 HEY2 HHEX HHIPL2 HIC1 HIC2 HINT3 HK1 HK2 HLX HMGCLL1 HNF1B HNF4A HOMER2 HOOK1 HOPX HOXA1 HOXA11 HOXA13 HOXB1 HOXB2 HOXB3 HOXB4 HOXB5 HOXB6 HOXB7 HOXB8 HOXB9 HPDL HRH2 HRK HS3ST2 HS3ST3B1 HSD11B2 HTR1E HTRA1 HUNK HVCN1 ICA1 ICAM1 ID1 ID2 IDS IER3 IFI16 IFITM1 IGDCC3 IGFBP4 IGSF11 IGSF3 IGSF9B IKZF1 IL17RD IL18R1 IL34 IL6 IL6R IMPG2 INSM2 INSYN1 INSYN2B IQCJ IRF1 IRF4 IRF7 IRS1 IRX1 IRX5 ISM1 ITGA3 ITGA4 ITIH5 ITIH6 JAG1 JAG2 JAZF1 JCAD JDP2 JPH2 JPH4 JUN JUNB JUP KANSL1L KATNB1 KAZN KBTBD11 KCNA1 KCNA5 KCNB2 KCNF1 KCNG1 KCNH2 KCNH5 KCNH8 KCNJ2 KCNJ3 KCNJ8 KCNK12 KCNK17 KCNK6 KCNN2 KCNV1 KCTD12 KDR KHDRBS2 KHDRBS3 KIAA0825 KIAA0930 KIAA1217 KIF13B KIF1A KIF21B KIF26A KIF26B KIF5C KIT KIZ KL KLF1 KLF2 KLF5 KLF6 KLF7 KLF8 KLHDC9 KLHL36 KLHL4 KLKB1 KLRG2 KRABD2 KREMEN2 KRT19 KRT20 KRT222 KRT8 KRTCAP3 KSR1 KSR2 LAD1 LAMA2 LAMC3 LAPTM4A LARGE1 LAYN LCP1 LEF1 LEFTY1 LEFTY2 LGALS12 LGR4 LGR5 LHFPL2 LHFPL6 LHX8 LIMA1 LIMCH1 LINGO1 LIPG LMBRD1 LMNA LMO1 LMO2 LMX1B LPAR4 LPGAT1 LPP LRAT LRATD1 LRFN5 LRIG1 LRIG3 LRP1B LRRC1 LRRC32 LRRC4 LRRC43 LRRC53 LRRC55 LRRC56 LRRC7 LRRCC1 LSAMP LUM LY6E LYN LYPD1 LYPD6 LYPD6B LYSMD2 MAF MAFB MAGEA11 MAGED2 MAGI2 MAL2 MAMDC2 MAML3 MANEA MAOA MAP3K1 MAP3K15 MAP3K8 MAP3K9 MAPK10 MAPK4 MAPT MARCHF3 MARCHF4 MARK1 MATN3 MB21D2 MBNL3 MBOAT4 MBP MCAM MCC MCCC1 MCF2L MCF2L2 MCOLN3 MDGA1 MDGA2 ME2 MECOM MED12L MEGF10 MEGF6 MEIOC MELTF MEPE MESP1 MESP2 METRNL MFAP4 MGAT3 MGAT4A MID1 MID2 MINAR1 MINAR2 MIXL1 MLLT3 MME MMP15 MMP17 MMP2 MMP23B MMP25 MMP9 MN1 MNX1 MOB3B MPPED2 MSL1 MSX1 MSX2 MT-CO3 MT-CYB MT-ND1 MT-ND2 MTHFD2 MTM1 MTUS1 MX2 MXRA5 MYADM MYB MYC MYCN MYCT1 MYEF2 MYH15 MYL4 MYL7 MYLK3 MYO16 MYO3B MYO5B MYOCD MYOF MYOG MYT1 NAA60 NAALAD2 NABP1 NAV2 NBEA NBL1 NCR1 NDRG4 NDUFA6 NECTIN1 NEO1 NES NET1 NETO1 NEURL1B NFASC NFIA NFKBIA NGF NHSL3 NIPAL2 NKAIN3 NKX6-2 NLRP7 NMD3 NMRK1 NMU NOD1 NODAL NOG NOP16 NOS1AP NOS2 NOTUM NPAS1 NPFFR2 NPM2 NPR1 NPW NPY5R NR0B1 NR1D1 NR3C1 NR5A2 NRCAM NRG1 NRG2 NRG4 NRN1L NSMCE1 NT5DC3 NTM NTN1 NTN4 NTNG1 NTNG2 NUAK1 NUDT11 NXPH4 NYAP1 OAF OAS1 OAS3 OCLN ODAD2 ONECUT1 OPA1 OPHN1 OPRK1 OPTN OR10D3 OR4D5 OR56A1 OR6S1 OR8A1 OR8D4 OR8G1 OR8G5 ORAI3 OSBP2 OSBPL3 OSBPL5 OSBPL6 OSGIN2 OSMR OSR2 OTUD5 OTX1 OTX2 OXTR P2RY6 PABIR3 PAK1 PALM PALM2AKAP2 PAPSS1 PAQR5 PAQR9 PARVB PATJ PAX2 PBK PCDH1 PCDH18 PCDH20 PCDH9 PCDHA2 PCDHA5 PCDHB5 PCED1B PCNX2 PCSK2 PCSK9 PDE10A PDE4D PDGFB PDGFC PDGFD PDZD2 PDZK1 PDZRN3 PDZRN4 PELI2 PENK PFKP PGF PGPEP1 PHETA2 PHLDA1 PHLDB2 PHOX2A PIANP PID1 PIEZO1 PIGV PIK3AP1 PIK3CB PIK3R1 PIK3R3 PIK3R5 PIK3R6 PIM2 PITX1 PJA1 PKD1L1 PKIA PKIB PKNOX2 PLA2G3 PLAAT5 PLAU PLCB1 PLCE1 PLCG2 PLCXD3 PLD1 PLEKHA6 PLEKHA7 PLEKHG3 PLEKHG6 PLIN2 PLPP2 PLPPR3 PLPPR5 PLSCR1 PLSCR4 PLXNA2 PLXNA4 PMAIP1 PMEL PMP22 PNO1 PNRC1 POLB POLR2C POLR3G POMC POP1 PPA1 PPARGC1A PPARGC1B PPFIBP2 PPM1L PPP1R16B PPP1R1B PPP1R3C PPP1R9A PRDM1 PRDM14 PRELP PRKAG2 PRKCD PRKCQ PRKD1 PRNP PROK1 PROSER2 PROX1 PRPS2 PRR16 PRR9 PRRT4 PRSS1 PRSS12 PRSS23 PRSS35 PRTG PSAPL1 PSTPIP2 PTCH1 PTCHD1 PTGFR PTGR1 PTGS1 PTH1R PTPN14 PTPN3 PURA PVR PWWP3B PXYLP1 PYGO1 QPCT RAB11FIP4 RAB17 RAB26 RAB31 RAB3B RAB5C RABGAP1L RASA3 RASGRP1 RASGRP3 RASL11B RASSF10 RASSF2 RASSF4 RASSF8 RASSF9 RBFA RBM11 RBP1 RBPMS RCBTB2 RCSD1 RDH12 RECQL4 RELN REPS2 RFESD RFFL RFPL1 RFPL2 RFPL3 RFTN1 RGCC RGL1 RGS10 RGS13 RGS16 RGS17 RGS2 RGS4 RGS5 RGS6 RGS7BP RGS8 RHAG RHOB RHOBTB3 RHOD RHOH RHOU RHPN2 RIMBP2 RIN2 RIOK1 RIPOR2 RIPPLY1 RNASE1 RNASE4 RNASET2 RND3 RNF125 RNF175 RNF182 RNF19B RNF208 ROR1 RPA4 RPH3A RPRM RPRML RSPO3 RSPO4 RTL1 RTN4R RUBCNL RUNX1 RUNX1T1 RWDD2A RXRG S100A16 S100Z S1PR3 SALL1 SALL2 SAMD11 SAMD12 SAMD14 SAMD3 SAMD4A SAMD5 SATB1 SATB2 SBK1 SCNN1A SDC4 SDK2 SEC11C SEC14L2 SELENOP SEMA3A SEMA3C SEMA3D SEMA3E SEMA5A SEMA5B SEMA6B SEMA6D SEMA7A SENP7 SEPTIN3 SEPTIN6 SEPTIN9 SERHL2 SETBP1 SFRP1 SH2D3A SH2D4B SH3PXD2A SH3RF2 SHC2 SHD SHH SHISA2 SHISA6 SHISA9 SHOX2 SHROOM2 SHROOM4 SHTN1 SLAIN1 SLC12A3 SLC16A13 SLC16A5 SLC1A1 SLC1A3 SLC1A5 SLC25A29 SLC25A37 SLC25A53 SLC27A6 SLC2A3 SLC2A8 SLC30A4 SLC34A2 SLC35F3 SLC36A2 SLC37A1 SLC38A5 SLC39A14 SLC39A2 SLC39A8 SLC40A1 SLC44A5 SLC45A3 SLC46A3 SLC47A1 SLC4A10 SLC52A3 SLC5A9 SLC66A2 SLC6A1 SLC6A2 SLC6A20 SLC7A5 SLC7A6 SLC8A1 SLC8A2 SLC9A7 SLC9A9 SLCO1A2 SLCO2A1 SLFN5 SLIT3 SLPI SMAD3 SMARCA2 SMARCD3 SMIM24 SMIM3 SMOX SMPDL3A SNAI1 SNAI2 SNCAIP SNPH SNRPD3 SNTG1 SOBP SOCS1 SORBS1 SORCS2 SORT1 SOX17 SOX18 SOX4 SOX7 SOX9 SP8 SPATS2L SPHK1 SPHKAP SPIN4 SPINK5 SPOCK1 SPOCK3 SPON1 SPP1 SPRY1 SPRY4 SPSB4 SRC SRGAP1 SRGAP3 SSTR2 SSUH2 ST3GAL1 ST3GAL5 ST3GAL6 ST6GALNAC3 ST6GALNAC5 ST8SIA2 ST8SIA4 ST8SIA6 STAB2 STARD13 STARD9 STC1 STC2 STIL STK17B STK32B STMN2 STRA6 STYK1 SULF2 SULT1A1 SVEP1 SYN3 SYNDIG1L SYNE1 SYNPR SYT10 TANC1 TAOK3 TBC1D4 TBC1D9 TBR1 TBX2 TBX22 TBX3 TBX4 TBXT TCERG1L TCF21 TCF7L1 TCF7L2 TCIM TCN2 TDRD7 TEAD1 TEC TENM1 TENM2 TENM3 TENT5A TESC TFAP2A TFAP2C TFE3 TFPI TGFA TGIF1 THBD TIAM2 TIGD4 TIMM17B TIMP2 TIMP3 TLE1 TLE3 TLE5 TLX2 TM6SF1 TM7SF2 TMC2 TMC3 TMC8 TMCC3 TMEM121B TMEM132B TMEM132D TMEM150C TMEM170B TMEM185A TMEM255A TMEM266 TMEM35A TMEM37 TMEM51 TMEM54 TMEM74B TMEM88 TMOD1 TMPRSS2 TNC TNFAIP3 TNFAIP8 TNFRSF11A TNFRSF11B TNFRSF12A TNFRSF14 TNFRSF1B TNFRSF21 TNFRSF8 TNFSF13 TNFSF9 TNIK TNIP3 TNNI1 TNP1 TNS1 TNS2 TNS4 TOM1L1 TOMM7 TOR4A TP53INP2 TP53TG5 TRIB1 TRIM14 TRIM17 TRIM36 TRIM47 TRIM8 TRMT10C TRMT44 TRMT9B TRNP1 TRPA1 TRPC3 TRPC4 TRPM2 TRPV2 TSC22D1 TSEN54 TSHZ3 TSPAN12 TSPAN15 TSPAN32 TSPAN5 TSPEAR TTC39B TTC9 TUB TUBB2A TUBB2B TUBB6 TVP23C TWIST1 TXK UBL3 UMODL1 UNC13C UNC5B UNC5C UNC79 UNCX UPK1B UPP1 UQCC4 URB1 USP18 USP2 UTRN VASN VAV3 VEGFA VIPR2 VLDLR VWA3B VWA5A VWF WBP1L WDPCP WDR31 WDR54 WDR72 WDR86 WIPF1 WLS WNT11 WNT4 WNT5A WNT9B WT1 XCL2 XG YPEL1 YPEL5 ZAP70 ZBTB18 ZBTB8B ZC3H6 ZCCHC24 ZDHHC1 ZDHHC2 ZEB2 ZFP36L2 ZIC2 ZIC5 ZMAT1 ZNF385A ZNF396 ZNF48 ZNF488 ZNF501 ZNF552 ZNF658 ZNF69 ZNF703 ZNF792 ZNF83 ZNF90 ZSWIM4 ZSWIM5 ZSWIM6
